Paper: PMC4128487
Source: Rummagene, which extracts columns of genes from supplementary tables. Genes are given as human symbols even where the study used another organism, and not in the table's order.

Column: v1.xml-Table_1-Gene_symbol
Genes (20): ARID5B NKAP TAF1 METTL14 SOX17 ZFHX3 SGK1 BCOR RPL22 TNFAIP6 GIGYF2 SPOP RBMX MECOM CSDE1 FBXW7 CHD4 H2BC5 LIMCH1 CTCF
